Source: Rummagene, which extracts columns of genes from supplementary tables. Genes are given as human symbols even where the study used another organism, and not in the table's order.

Genes (5): IGFBP1, PRL, FOXO1, GAPDH, NOX4
Column: 43032_2022_854_MOESM1_ESM.docx-0-Gene
Caption: USA. Quantitative real-time PCR was performed using iQ SYBR Green Supermix (BioRad) for the IGFBP**1**  Supplementary file1 (DOCX 15 KB)

Paper: PMC9646565
